Paper: PMC10652545
Source: Rummagene, which extracts columns of genes from supplementary tables. Genes are given as human symbols even where the study used another organism, and not in the table's order.

Column: 12864_2023_Article_9787.nxml--Gene_symbol
Caption: symbols. See below for the demonstration in R console. Results are summarized in Table **1**  Results of DC genes obtained from PRANA. The sample dataset contains the NCBI Entrez gene IDs, so does the resulted DC genes (first column). dnapath::rename_genes is utilized to rename Entrez gene IDs to gene symbol (second column)CITED2TESK2AMZ1DDX1DMWDMED13LZBTB38EML4HSPA4ITGB8TEPPTNPO1BMAL1DTWD1ADAMTSL3THRASLMAPDENND2DSTN1SYN3ASAP2IER3MFHAS1
Genes (23): DENND2D IER3 DDX1 DMWD MED13L SYN3 AMZ1 SLMAP BMAL1 TNPO1 CITED2 STN1 ASAP2 THRA TESK2 ADAMTSL3 HSPA4 DTWD1 EML4 ZBTB38 ITGB8 MFHAS1 SPMIP8
